Paper: PMC10804161
Gene lists read by software from the paper's tables and supplementary files (Rummagene). Names were converted to human gene symbols, whatever the organism studied; row order is not kept.

Column: EHF2-11-541-s001.docx-4-Gene
Genes (5): FLNC, LMNA, PLN, RBM20, TTN
